Paper: PMC11086901 (part 5 of 6)
Gene lists read by software from the paper's tables and supplementary files (Rummagene). Names were converted to human gene symbols, whatever the organism studied; row order is not kept.

Column: pbio.3002607.s034.xlsx-Syngo_MSBB_C1vsC2-Unnamed_1
Genes (777): RPL14, NSMF, RABAC1, BCAN, SLC2A4, NF1, CRTC1, SYT11, PLCB1, GRID2, CPEB4, ATP8A1, RAB18, RGS7, FXR1, GRK3, APC2, PPP1R1B, BIN1, WNK1, ITGA3, GNB5, CNKSR2, RAB33B, ANKS1B, BEGAIN, CRK, ABR, PLPPR4, KCNC1, RPL12, CACNG7, WDR7, EPHB2, RPS15, IQSEC1, ADRA1A, RPS8, DPYSL3, LRFN5, HIP1R, GRIN1, LRRC7, GPC2, AP3D1, GABRA6, TSC2, CPEB3, PPP2CA, LASP1, LPAR2, MAPK9, MARCKS, ACTR3, RAB27B, PSD2, PTPRF, HOMER1, GAD1, INA, ACTR2, SPARCL1, ATP6V0A1, MAPK8, DAGLA, AKAP1, SKP1, BAIAP2, RAP2A, RPS6KC1, HTR5A, SNAP29, GABRG2, ADORA2A, CTNNB1, AP2S1, GRIN3B, ARFGEF2, ATP6V1C1, SLC29A1, ROCK1, EIF2B2, SYNJ1, ARPC5L, TSPOAP1, PRKAR2B, SLC6A11, SYT10, PCBP1, TBC1D24, ABI2, GSG1L, ABL2, DRD1, PTPRO, RAB14, EPHA3, CADPS, CTTN, LRRTM3, SRC, RPS12, EPN1, CACNA1H, SYN1, NGDN, DNM1L, PDE4A, NETO2, FRRS1L, NETO1, EEF1D, SLC16A7, CDKL5, RAB10, SLC6A6, RPL35, ITGB5, CACNA2D1, SYT1, CDH10, LIN7C, RPS6KB1, GRM1, OPRK1, LRRK2, SCN1A, HPCA, ADGRL3, WASF2, MAL2, GRIN3A, IGF1R, CLTA, PLS3, GABRA3, ITPR1, MAPK3, CALB1, GRIK1, RPL21, KCND2, GRIN2C, EIF4E, CHRNA4, RPL22, NR3C1, AP2M1, PABPC1, SH3GLB2, LRRC4B, PAFAH1B1, NRG2, JAK2, ANO2, PRRT1, DLG3, VAMP7, RAP1B, CTSD, STAU2, RPS18, KCNC4, AKAP5, RPL37A, ATP6V1G2, KLHL17, MYO5A, LRFN4, CBLN2, CHRNB1, CACNA1A, CHRNE, HCN1, SNAP47, ARRB2, FYN, KCNA4, EEA1, PCDH8, SCAMP1, EPS15, RAB11B, TAOK2, MAP2, PLCXD3, CHRM3, NEFL, ADCY8, GABRA1, SLC8A1, SNCA, OPRM1, IL1RAPL2, AGAP3, GABRA2, MRPL55, SH3GL1, CPT1C, SYNPR, RAB7A, CACNA1E, CNR1, KCNC2, CSNK2B, PPFIA4, RAB11A, NPY2R, BLOC1S6, NRXN3, SV2A, GAD2, ADGRL1, AAK1, RAP1A, CLPTM1, AKT1, CACNG5, RNF216, LRFN3, AKR1A1, LRRTM2, GRIK5, CLSTN2, NAPG, RAB2A, YBX3, RPL36, EIF4EBP1, GIT1, ANXA1, ARHGDIA, STX1B, RPL28, PPFIA2, GRM5, RAB3B, AP1S2, DRP2, SNX16, EIF4G2, RAB6A, YWHAG, CASK, PTPRS, EIF4B, DGKI, MARCKSL1, CNTN2, GLRB, GRM7, RPL7, VTI1A, BLTP1, ITGA5, RPL10A, DGKE, CANX, GRID1, CAP2, CPLX1, SHANK3, WASL, SEPTIN6, KCNQ5, RAB11FIP3, RPL24, HNRNPU, TACC3, DVL1, PDYN, SLC6A8, CPSF2, CHMP2B, CADPS2, NECAP1, AGAP2, ANO1, CDH8, DMD, HNRNPUL2, SEPTIN7, RAB8B, EIF4G1, RPL31, RPS16, NSF, ARL6IP5, NRGN, GABRA5, RPS4X, PRKCI, DOCK1, DLGAP4, HNRNPA1, ATP6V1D, SH3GL3, PAK1, GRIK4, FBXO45, PARN, SLC6A9, STX12, ARF4, CALCRL, GRM3, GUCY1A1, SNX14, STAU1, GRIN2B, NECTIN1, RIMS1, DNM2, LIN7A, LRFN1, PPP1R9B, SYN3, NLGN1, ACTN1, PRKCA, RPL7A, GRN, HIP1, NUMB, APPL1, SRCIN1, HTR1B, RELA, CACNB4, CNTN1, KCNAB2, RPS14, SYNPO, ADGRL2, P2RX7, RPS6KA5, PAK3, BSN, ARHGAP39, CDH23, NTN1, HNRNPK, DIAPH1, PLCB2, DGKZ, TSC1, ROGDI, RPL4, NRXN1, STON2, RAB21, SVOP, RBMX, MAPK1, CRIPT, TENT2, PIP5K1C, PRKN, CALB2, CAMKV, GRID2IP, STAT3, STXBP5, MAGI1, PTPRD, HTR2A, HAP1, GAP43, NBEA, SLC2A3, SNX6, GRIK2, MDGA1, RPL3, WFS1, CACNB1, ADGRB1, PPP1R9A, C1QBP, RPL10, KIF5A, SLC17A8, STXBP5L, RPL38, ELAVL2, MECP2, RIMS2, ADORA1, HNRNPLL, RPS27A, FLRT3, CLCN3, GUCY1B1, NLGN3, PLXNC1, RAC1, CCK, EXOC4, CNTN5, RPS17, GRIA3, FLNA, RPS6, SLC1A7, STX2, CNTNAP4, GRIN2D, PAK5, PPP3R1, ITPR3, RANBP6, CLTC, IGF1, FAM81A, DGKB, RPS27, KPNA2, USP8, NUMBL, RAB1B, KCNJ6, SEMA3F, ALK, EIF3L, FZD8, ARHGAP22, GLRA3, GABRB3, SCRIB, DLG2, DNAJC6, PRKCE, ARL8B, DLGAP3, ACAN, RPLP1, PPP3CB, SYT4, HAPLN1, PPP3CA, DAG1, AP1G1, SLITRK2, GRIA2, MPDZ, NECTIN3, FMR1, HNRNPA3, P2RY4, EFNB2, CDK5, NCKAP1, DBNL, NTNG2, GSK3B, RPL35A, DVL3, NCAN, VPS45, KPTN, HNRNPUL1, GABRA4, ABLIM3, ABHD17A, CPEB1, SNAP25, NOS1AP, AMPH, ARHGEF15, MAPK14, CNIH3, CTNND2, MAGI3, HNRNPAB, RPS6KA6, PPP2R2A, CDH9, DLG5, TTYH1, SEMA3A, DNM3, EIF2S3, DROSHA, OPHN1, GPM6A, PTPRT, LRRTM4, NRG1, AGRN, KCNMA1, FRMPD4, GABRG3, RPLP0, ERBB2, KALRN, LAMC1, DICER1, RPL19, GPC6, MYO9A, CACNB2, CNIH2, ITGB4, HNRNPA0, CUL3, BACE1, UBE3A, RPL23, PLEKHG5, ABI1, PACSIN1, RPS3, RAB5A, GPHN, NUFIP1, ARPC2, ATP6AP2, TIAM1, SHISA7, IQSEC2, NLGN2, CNTN6, GPER1, KPNA1, RPS6KA1, VPS35, SGIP1, KCNJ11, ELAVL4, GABRE, PURG, DBN1, RAPH1, GRM8, YWHAZ, GABRB2, RABEP1, RPS23, LZTS3, NRCAM, IQSEC3, RPS20, C1QL1, KCNJ3, QKI, BCR, RPS15A, SLC1A6, SEPTIN8, RPS21, WASF1, DGKQ, LAMA5, ATP6V1A, TUBA1A, ATP6V1E1, PCBP2, RPLP2, YWHAQ, TPRG1L, TDRD6, MARK2, SLC9A6, SV2C, PTPN23, BDNF, RPL6, ARHGEF9, PLCB4, EPHA4, RAB1A, CACNA1C, PLXND1, VPS29, EIF3D, PRRT2, SEPTIN5, HNRNPM, KCNC3, DCC, ATP6V1H, EIF4EBP2, SCN2A, RPL34, ROCK2, RTN3, NSG1, RPL32, VCAN, PPFIA1, STK38L, FILIP1, ABHD17B, SHANK1, SYN2, SGTA, RPL5, EXOC2, PTEN, RPL27A, RNF19A, RGS7BP, BCAS1, RPS3A, PPA2, NAPB, PPM1H, PICK1, ERC2, GRK2, PFN2, EPHA7, RPS7, RTN4, VCP, HNRNPH1, GAPDH, RAB3C, USP46, EIF5, AXIN1, CYTH2, SNAP91, SLC6A5, CDH13, NCAM1, CDC42, KCNA1, ARFGAP1, GABBR1, EIF5B, CHD4, SDCBP, KCNN2, OGT, EIF3E, AKAP9, PCDH17, CTBP1, RPL30, RPS24, MDGA2, APP, STX7, CACNG4, C1QL3, SEMA4B, HTR7, WNT5A, EPHB1, ERBB4, HSPA8, VDAC1, CPEB2, PTK2, RPS13, DGCR8, GPC1, DRD4, VCPIP1, LAMB2, TFR2, DMXL2, GRIA4, RAB6B, SH3GL2, ADAM22, GRIA1, GRIP1, ADRB2, GRIN2A, VAC14, ATAD1, SCN8A, RPL27, EVI5, YWHAH, CACNG2, PPFIBP2, LRRC4, EHD1, SYT3, NPY5R, SORCS3, RPS19, GDI2, ADAM10, PRKAR1A, ABL1, ARHGEF7, YWHAE, CASKIN1, GLRA2, RALA, DLGAP1, OLFM2, TPD52, VAPA, AKAP7, EIF2S2, CACNA1B, GNAI2, BLOC1S1, EEF2K, CAPRIN1, SYNGAP1, HNRNPD, STX4, SV2B, FZD9, RPL26, ADGRB3, CDH11, EIF2S1, TMEM163, MYO5B, RPS9, CHRM2, SLC30A1, MAPK10, RAB17, TDRD5, TNIK, P2RY2, PENK, ATP6V1B2, PFN1, COMT, ATP2B1, CALD1, RAB4B, LGI1, GRP, RAB5B, RPS28, RHEB, VAMP4, SPTBN1, CTBP2, CNTNAP2, SRGN, NPTN, LZTS1, SYT7, IL1RAP, SCG2, SLC1A1, RPL9, PHB1, SYP, UNC13C, STXBP3, ADAM23, PRKCB, SLC17A6, PRR7, FUBP1, PLCB3, PICALM, ARHGEF2, RAB4A, RPS5, PLCG1, CLU, RPS11, SNX4, RPS25, DTNBP1, RPL15, NPY1R, ATP6V1G1, SLITRK4, STX6, EIF6, SACM1L, CAMK4, PRKACA

Column: pbio.3002607.s034.xlsx-Syngo_ROSMAP_C1vsCO-Unnamed_1
Genes (429): SNCB, HOMER3, CNTN5, EPHA4, PPP1CC, NECAP1, PLG, RAB6A, NETO1, RALBP1, GABRA2, SV2B, PARN, FZD1, DRP2, TMEM163, SKP1, STXBP5, ACTN2, SHISA6, ITGB4, VCPIP1, DPYSL3, ATP6V0E2, USP8, GRIPAP1, DOCK1, KCNC2, SNCA, YES1, NSMF, CRKL, ATP8A1, WASL, HCN1, GABRA6, SYN2, MYH10, KLHL17, RAP1A, CAP2, AKAP9, PRKCG, AXIN1, SNAP25, TPD52, SYT9, PCDH17, SLC6A5, LRRTM2, SYT4, CNTNAP2, GRIN2A, RPS6KC1, SYN3, STXBP1, MAGI3, SIPA1L1, ADRA2C, SVOP, FAM81A, ATP6V1H, SEPTIN5, RIMS1, TSPAN7, CHRM1, ATP6V1E1, GRIK4, GNAI2, DNM2, NRG1, STK38, NAPB, RAB4B, EIF5B, PACSIN1, CNR1, CAMK2A, CDH9, ITSN1, PAK6, ATP6V1D, PRKCE, RIMS3, SCAMP1, SCN8A, CCK, GSG1L, SFPQ, ARHGEF9, ATP2B2, YBX1, STX4, WNK1, CDH8, DGKB, NRN1, RAB7A, AKAP7, YWHAE, PPFIA2, IL1RAPL2, GRIA4, YWHAZ, SLC17A6, VAMP4, MAP2, GABRA3, CHMP2B, SCG2, PPP2CA, VCAN, CALD1, GRIA2, CACNA1B, PLCB3, GABRR2, LRRC4B, RAB18, HAPLN1, SEPTIN8, NSF, RPL26, SH3GL2, PPP3CB, DROSHA, CLTA, DLG1, ATP6V1G2, TSPOAP1, RABEP1, MAPK9, HTR5A, CACNG3, PAK1, BCAS1, PFN2, CHRM2, GLRA3, DNAJC6, HNRNPH2, ATP6V1C1, FXYD6, PRKACA, CDK5R1, PLCG1, SCRN1, LRFN2, ARF1, PNKD, SLC30A3, PLXND1, GPM6A, ITGB5, KCNQ5, KCNJ11, ITPR1, ADAM10, PENK, PPP3R1, GABRA1, MYO5B, GNB5, PLCB2, SST, GAP43, DOC2A, EZR, PAFAH1B1, YWHAG, ABL1, GPER1, CACNG4, UNC13A, PPFIA1, GDI1, AMPH, C1QBP, GHRL, PRKCI, NPY, NRGN, ABL2, DISC1, GABRB3, LRRTM3, GRIA3, ATP6AP1, EIF2S3, CHRNA1, YWHAH, NSG1, PTPRO, ATP6V1A, CLSTN3, SEMA4F, DNM3, STX1B, RAB2A, NRXN1, FZD8, GAD1, ACTG1, NPTXR, GDI2, RIMBP2, CNIH2, PTK2B, ATP2B3, CAPZB, NAPA, CAMK4, DGKI, VPS35, CNTNAP1, CTNND2, L1CAM, FBXO2, VGF, KCNAB2, SLC17A7, WNT7A, ACTC1, RHOB, RTN3, DNM1, MRPL55, RPH3A, NGEF, SYNGR3, PRKAR2B, PIN1, ATAD1, NAPG, GRIK2, SNAP91, AKAP5, MDGA1, GIT1, SNAP23, RNF216, PRKAR1A, SYN1, NRG3, FZD9, GLRB, RTN4, SLC6A8, CDC42, PACSIN2, MARK2, GRIK3, ARL8B, HPCA, SIRT2, KALRN, SYNJ2, GABRD, PLD1, CRK, VAMP1, ICAM5, SYT5, TUBB, EIF4A3, LRRC7, GUCY1B1, APP, ADORA1, PCDH8, STX12, SPARCL1, SLC10A4, RAB5A, SLC32A1, SCN1A, CACNA2D1, GABRB2, GRIN3B, LRRTM1, NRP1, RGS7, PSEN2, CHRNB2, GAD2, AP2M1, HABP4, RDX, ACTB, CALY, PRKAR2A, STAU2, EEF1A2, CTBP2, JAK2, ARL6IP5, AKR1A1, ERBIN, CBLN2, ARHGAP22, APBA1, NUMBL, SV2A, CALB1, CABP1, TRIM9, RPL15, EIF4G1, RAB3C, SCRIB, KIF5A, ACTR2, ATP6V1G1, SV2C, PLEKHG5, LASP1, GLRA1, RPS6KA5, KCNJ9, PTPRN2, CHRM4, PICK1, ROCK1, ADAM22, PLPPR4, RAB3A, CNTN2, ARPC5L, TDRD6, TUBB2B, NRCAM, KCNJ6, OLFM2, SLC9A6, ADAM23, GPHN, GABRG2, CLTC, PHB2, ELAVL2, P2RX7, APLP2, PURA, OLFM1, VDAC1, DBNL, SPTBN1, RAB11A, RPL31, SNX27, NEFL, INA, ERC1, DAPK1, VPS45, DLG3, ARF4, DNM1L, WDR7, BLOC1S6, TBC1D24, NPTN, RPS21, SPTAN1, LPAR1, RPL17, NTNG1, VCP, HNRNPD, GUCY1A1, SLC16A7, NRG2, ADGRL1, CADPS2, KPTN, GRM7, SNX14, SYP, CPLX1, HIP1R, FUBP1, LRFN3, LRRTM4, AP2S1, MAP2K1, WASF1, CACNG2, PLXNC1, DLGAP1, SYT1, PURG, CHRNB1, DVL3, CDK5, RHEB, SLC6A17, BCAN, SYNJ1, GABRA4, RALA, MAL2, SLC6A9, DLGAP2, PPFIBP2, SRCIN1, CPLX2, EFNB3, USP46, ATP6V1B2, RPL36A, NRXN3, RPLP0, RELA, HIP1, DMXL2, VPS29, MAPK8, RAB27B, KIF5C, ATP6AP2, ITGA8, KCND2, STXBP5L, SHANK2, ABI1, PPM1H, HNRNPM, TUBA1A, CACNB2

Column: pbio.3002607.s034.xlsx-Syngo_ROSMAP_C1vsC2-Unnamed_1
Genes (417): CPEB3, AP2S1, SHANK2, RPL12, FYN, KCND2, SLC32A1, RAB18, KCNB1, DNM1, SCRN1, SIPA1L1, VCAN, CCK, GDI1, SNCB, TPD52, RGS7, CTBP1, CHRM4, LPAR1, DISC1, FZD4, CACNA1E, OLFM1, OPRM1, MADD, SLC16A7, ACTN1, CTBP2, ATAD1, SCN1A, RAB7A, NSF, SYNJ1, EPHA4, GABRA4, RPL26, APBA2, PRKCI, KPNA2, SEMA3A, WNK1, BLOC1S6, TUBB, SLC1A6, PLPPR4, RPS16, ADAM23, SLC17A6, SLC10A4, SNAP23, EIF2B2, PNKD, HPCA, GNB5, HNRNPH2, YBX1, DMXL2, VCPIP1, PRKAR1B, DNM3, DAPK1, ALK, LASP1, LAMB2, ITGB5, DGKB, STAU2, DGKI, EFNB1, CAMKV, AP1G1, ASAP1, RAB27B, GPM6A, GABRB3, PTK2B, PENK, CPLX2, GNAI2, FXYD6, STXBP1, WDR7, LRFN2, GRM3, CACNG4, MAPK9, USP46, PRKCE, ARL6IP5, GABRD, GABRG3, FLRT3, NRXN1, PURA, SEPTIN8, SYT9, SLC6A9, APBA1, YWHAE, NTN1, GAD2, CDK5R1, ADD2, AP2M1, SLC6A8, PTPRF, CNTNAP2, RPS21, IQSEC2, NGDN, NRXN3, NEFL, GAD1, RPS6KC1, CACNG3, ITSN1, APP, EEF1A2, SCG2, KALRN, STXBP5, RAB6A, ARPC5L, RAB3A, TBC1D24, SNAP29, ITGA5, KCNAB2, GABRG2, LZTS3, ATP8A1, DRP2, GUCY1B1, SNAP91, NPY, TANC2, MAP2, DPYSL3, ADGRA1, RIMBP2, PRKAR2B, CHRNA1, GRM1, MYO5A, NGEF, LRRTM3, SV2C, ATP6V1G1, YWHAZ, CAMK4, CBLN2, NRG3, VPS29, NRGN, SLC8A1, ATP6V1B2, PLCB2, PRKCZ, ROCK1, MAPK8, IQSEC3, RPL15, NEFM, ATP6V1F, SYT4, CALD1, MAL2, TSPAN7, CHRM3, FBXL20, AKAP5, LRFN1, ATP2B3, GPER1, DOCK1, RPS5, GRIK2, PTEN, DLG3, RPH3A, SNAPIN, EIF5B, STX1B, EIF2S3, NUMB, GRM7, CPLX1, SYN1, HOMER3, PTPRO, RAB2A, GABRB2, UNC13A, NSG1, CACNA1B, RANBP6, LRRC7, MRPL55, PCDH15, SEPTIN5, SLC17A7, KCNC1, CACNG5, OLFM2, BCAS1, ATP2B2, AMPH, HSPA8, NAPB, CDK5, ADAM22, ATP6V1A, RAB6B, GRIK4, SH3GL2, PTPRT, DOC2A, ARF4, NECAP1, KCNA1, CBLN1, L1CAM, JAK2, PFN2, CDH9, AKAP9, RPL37, CALB1, WASF2, PPP3CB, DNAJC6, DLGAP2, WASF1, ELAVL2, RALBP1, GRIA3, SYNGR3, FAM81A, PRKACA, RPL32, SLITRK4, CNR1, SYT1, GSG1L, GABRR2, SKP1, VAMP4, ACTB, RAB11A, PACSIN2, SCN8A, PRKCG, KCNQ5, GRIA4, SYT5, NRG2, ERC1, CACNA2D1, SLC3A2, PLXNA4, ARHGEF9, VDAC1, ELAVL1, PSEN2, ATP6V1H, SNAP25, NRN1, PLEKHG5, SPTBN1, MAP2K1, TMEM163, CLSTN3, NRG1, RPS12, PPFIA1, HIP1, SYN2, RABEP1, GABRA3, IL1RAPL2, DAG1, CDC42, CTNNB1, SPTAN1, ATP6V1G2, ADRA2C, GPHN, MDGA1, RPL31, CHRNB1, CAP2, PAK1, PPP3R1, HTR5A, NPY5R, PLCB3, ATP6V1C1, BCL11A, CADM3, LRRTM2, PLXND1, VAMP1, NSMF, RPL21, NEFH, RPL11, DLGAP1, INA, VPS35, NAPG, STXBP5L, RTN3, ATP6AP2, CLTA, FZD9, TPRG1L, AKAP7, ACTG1, RAB4B, ATP2B4, PPFIA4, RPS6, ATP6AP1, SLC9A6, RAB3C, CLTC, KCNC2, CNIH3, RALA, CADPS, RIMS3, ABL1, ACTN2, TRIO, PACSIN1, ATP6V1E1, GLRA3, SYT2, PIN1, CHRNB2, RELA, NAPA, SNCA, CHRM1, LRRTM1, NPTN, EIF4G1, ATP6V1D, GAP43, ARHGAP39, NETO1, SVOP, SLC30A3, HNRNPA3, HABP4, PPFIBP2, SCAMP5, YWHAG, YWHAH, CALY, SV2A, RPS3, PLCG1, PPM1H, ARF1, CACNB2, FLOT1, GLRB, DGKQ, ICAM5, C1QBP, LHFPL4, GIT1, SYNPR, PCDH8, USP8, ITGA8, GABRA1, RNF216, PTPRN2, SCAMP1, DNM1L, PLXNC1, GRIA1, CNTNAP1, PPP2CA, WNT7A, SV2B, CDH8, GRIN2A, ARHGEF15, CABP1, CRK, SLC6A17, CADPS2, HCN1, ARL8B, PPP3CA, KIF17, EPHA7, ATP6V0C, CHRM2, CAMK2A, SYP, SST, ELAVL4, EXOC4, WASL, CTNND2, ADGRL2, CNTN5, CFL1, DNAJB1, APH1A, SYT3

Column: pbio.3002607.s034.xlsx-Synaptome_C4vsCO-Unnamed_1
Genes (471): SH3GL1, ITFG1, FABP5, GNG3, CCT7, PRKACB, CYTH2, ARCN1, OLFM2, GPSM1, ACSL4, DLD, PRPS1, ATP6V1C1, RAN, NDUFA6, AK1, NEDD4, PRDX2, MACROD1, EZR, CSRP1, ELMO2, CLTC, SSBP1, GNA11, ATP2B1, ARMC10, ARRB1, PLCG1, AKR1C1, MYCBP2, CRKL, MTCH2, UQCRC2, RGS8, CSE1L, DMWD, SGIP1, GDI1, ACTR3B, BIRC6, MTX2, PSMD10, MTHFD1, ATP6V1A, MYO1C, FAM107A, YWHAZ, FYN, NDUFV1, MARK2, BAD, ATG16L1, MPP3, STAT1, ATAD1, KCNAB1, DNM3, WIPF2, FMN2, DMXL2, PPIB, SCRIB, ATXN10, OXR1, DAB2IP, PIP5K1C, LRRC8A, INA, WDR7, CSNK1D, GAP43, GSTO1, KPNB1, PFKP, COX7A2L, DCTN2, VPS52, HMOX2, KRAS, EXOC6, MRAS, MAP2K7, TP53BP1, KIFAP3, CYRIB, RAB3C, NOS1, DNAJC6, SKIC3, KIF5A, RAB18, SPIRE1, DDOST, AP2M1, DPP6, PGAM1, NCKAP1L, VCAN, SPTBN1, NPTN, DOCK7, NPM1, SEC31A, TALDO1, NDUFA2, ZWINT, UBE3C, CAMK2D, PSMC1, SND1, CASKIN1, PDE1A, GLOD4, GRB2, SUCLG1, C3, DDX5, SIRPA, PPP3CB, OLA1, USP9X, RABGAP1L, SCD5, RTN1, DNAJC19, UBE2N, PLEKHA6, GDAP1, TPM2, SEC23A, SPHK2, ATL2, PDIA3, TPD52L1, SNRPA1, DNAJB6, MYH11, COL5A3, GPR85, RANGAP1, VPS39, ENAH, GDI2, SCFD1, ETFDH, STRN4, OXCT1, UBE2V2, RAB5A, PGAM2, RUFY3, TUBA4A, DPYSL4, BAG5, PRKG1, PPM1E, CFL1, EXOC2, SLC25A46, NDUFB6, GPHN, FH, ATP6V1G1, NDUFA5, CDH4, FARSB, CUL5, DNAJB1, CLTA, HNRNPA1, COX4I1, VPS41, SUCLA2, HPCA, RAB12, EIF4A2, SNX27, GABARAPL2, HECW2, HSPA1A, MAP1LC3A, BRSK2, TUBB2A, REEP5, DBN1, DPM1, C1QC, CHL1, ICA1, TSG101, DYNC1LI1, ATP1B1, DCTN4, G3BP2, CAP2, PRNP, ACTG1, CKMT1B, TRIM3, NAPB, SLC32A1, DTNA, VEGFA, GGA3, CALR, UCHL1, PKN1, APP, YWHAG, IMMT, LRRC47, GNG2, PRKDC, WASF1, DDX6, GOT2, GIT1, GLUL, CSNK2A1, CISD1, DNAJA2, MACF1, MAP2K3, PPP1R9B, MAP1B, CCDC127, NHERF2, RAB2A, RUNX3, BCAN, YWHAH, AGK, AP1M1, ATP6V1E1, CRYM, RAB11A, MTHFD1L, PAK1, MCCC2, SYNJ1, VDAC3, CAND1, WNK1, RAB1B, GPD2, CALM2, GOLGA7B, ARPC3, VTA1, GAPVD1, ATP6V0A1, PDHX, PSMD14, ATP6V1B2, SRC, IDH3B, MPO, SLC25A18, ACTB, USO1, RAB11FIP5, PARK7, NME1, CTNND2, STX12, AP2B1, YWHAE, HADHB, COX6B1, ATP6V1H, USP5, SYP, LRP1, CLIP2, GRIA4, CD59, COPB2, GSTM2, BLNK, DSP, DCTN1, NRXN3, KIF20B, STX4, DYNC1I2, GOT1, PPP2CA, MAP4, AP3S2, C1QBP, LRPPRC, ATP1A2, KIF3A, TLN1, LIMA1, HADHA, PFN2, LRRC40, YES1, PPFIA2, MAP2K1, PNPLA6, CANX, PSMD1, CBR1, VDAC1, AMPD2, MDH1, ANXA7, PEBP1, GPRASP2, WDR89, CYRIA, WDR47, RAB6A, HSP90B1, AGL, SNTB2, YWHAQ, RGS7, PGM2L1, TRAF3, DES, GLUD1, SNAP25, AKT1, GRIA3, BAG3, PLEC, ATP6V1D, S100A4, COG3, WASF3, PDHB, KANK2, PAFAH1B1, CYTH3, TUBB2B, AFG3L2, EXOC4, VPS29, TAGLN3, AP2S1, NDUFS3, PEX11B, RPL4, PPIA, BAG2, RRM1, IDH2, SCN2A, CD47, VPS35, DYNC1H1, YWHAB, COX6C, LANCL2, SYT1, AIFM1, CPT2, DYNLRB1, USP14, PDCD6IP, KLC1, LAP3, AGAP3, EXOC1, EEF1D, NLGN1, AGAP1, EIF2S1, SORBS1, CACNA2D1, DYNC1I1, PLXNA2, PPP3CA, EPB41L3, HIGD1A, FAM171A1, BAIAP2, AIFM3, PKP4, AASDHPPT, GRID2, NSF, ENO2, ANK3, RAB1A, CDC42, AKR1C2, VCP, AHNAK, SOD1, SPECC1, SAR1A, HSPA1B, ATP6V1G2, PTPRS, ROCK1, VDAC2, VSNL1, PDE10A, PTPN23, HARS2, DDX1, CAPZA1, AUH, APOO, DNM1L, HSPB1, GAD1, ALDH1A1, APOE, CSNK1E, ENO3, CDC42EP4, NKIRAS1, KIF5B, IRS1, CLASP2, RAP1GDS1, WFS1, PLCB4, GPR158, LASP1, PFKM, COPS3, ACTN4, SNCA, CBLN1, MPRIP, SYNM, NIPSNAP1, ADAM22, RTN3, DYNC1LI2, GPM6A, CHCHD3, TRAP1, FBXO2, KIF5C, OPA1, PALM, GNAZ, RIMS1, ACP1, DOCK1, NEBL, GNA12, RAB3GAP2, RAC1, TOMM20, RAB3GAP1, AHCYL1, ATL1, PCMT1, KIF1A, SH3PXD2A, GRIK2, ACTR2, MINK1, F2RL3, NCAN, PPP1R7, AP3M2, DOCK4, ALDH5A1, MAGEF1, CKAP5

Column: pbio.3002607.s034.xlsx-Synaptome_C4vsC123-Unnamed_1
Genes (768): PITPNA, MAP2K3, ATP8A2, STRAP, CNTNAP2, FARSA, MBP, PDIA3, PC, SYBU, MYO1C, CSRP1, TLN2, DYNC1I2, SLC25A46, RAB5A, GNA12, ZWINT, LIME1, NDUFA12, ACP1, CDK5, MAP2K1, YWHAH, GDI2, CALM3, NBEA, USP14, BCAS1, SYNJ1, GRIA1, NDUFS6, MAPRE2, ARL2BP, NEFM, VPS41, MAP1B, HCK, COG3, DTD1, GFAP, DAAM1, INA, PALM, PIN1, HAPLN1, HIBCH, SLC25A18, FBXO31, SOD1, UBE2N, GAP43, NDUFB6, DPP6, LRRC8A, GPSM1, VAPA, DCTN4, NKIRAS1, PRKAR2B, CDH13, EZR, RTN3, COX5A, MDH1, AMPH, TCP11L1, UBE3C, EXOC2, AP2M1, AP3M2, GPR85, SLC1A2, PPP2CA, CLTA, RAB3A, BAIAP2, CYCS, EPS15L1, CUL5, AUH, COX6B1, F2RL3, COX6C, CAPZA1, LASP1, PLEC, GOT2, PDHA1, RGS17, SFXN5, OXR1, ATP6V1E1, NLGN1, VPS18, VTA1, SLC25A3, GUCY1A2, LIN7B, USO1, STX12, AKR1A1, RAB11FIP2, MAP2K7, AKT1, LGALS8, ACTR2, MAP4, KRT5, CLIP2, SLC17A6, NDUFV1, TAOK2, CDC42EP4, COPA, PLD3, PRKCA, FGF2, AKR1C1, PPP2R1A, OXCT1, GLS, AKR1C2, ARMC10, COPS3, AP3S2, TEX9, CDC42, ATL2, KGD4, LRRC47, GOLGB1, SLC2A1, PRDX2, ARRB1, SNTB2, ACSL4, PKN1, ABLIM1, TPM3, SRPK2, GPM6A, DNAJB1, RAB3GAP1, SLC1A3, STAT1, ALDH4A1, TMEM33, GDAP1, CBR1, CACNA2D1, HMOX2, DOCK1, RAB12, LRRC7, CASKIN1, ATL1, PAPLN, EPPK1, DSG1, GPHN, SV2C, EIF4E, FGD4, SEC13, CPNE6, RGS7, OLFM2, TTYH1, RAB8B, FAM107A, APOL2, GNG12, HSPA12A, GLUL, NDUFV3, MOG, SAE1, WASL, ANXA3, CALR, PRDX5, CNKSR2, NAPB, SCRN1, ARPC2, SH3BGRL2, GNA13, DYNC1I1, LRPPRC, ATP6V1C1, STON2, AP1S1, UQCRH, PGM2L1, CYRIB, PPIL1, YWHAE, ARPC1A, CPT1A, COQ10B, GPRASP2, MYO5A, SACM1L, ADAM22, F2RL1, PSMD1, SLC32A1, CSNK1D, ARPC3, DPYSL3, TRIM2, ITFG1, ARF1, NOMO1, PLXNA2, FKBP4, G3BP2, AK5, DLG3, DLAT, ATP1A4, AGL, PLEKHA6, EIF4G1, WDR47, NSF, MACF1, PRKAR1A, EFR3A, DDX1, CCT2, SCN1A, USP15, BAZ1B, SYN2, NRN1, TUBA1A, IGSF8, LMNB2, DCTN1, ACTB, SEC22B, EPHA4, EXOC1, AP3S1, GAD1, SYNM, NCKAP1L, SIRPA, HPCA, GIT1, AP1G1, UQCRQ, PCMT1, LANCL2, SCN2A, PSMB6, SAR1A, NEGR1, MPRIP, DAB2IP, GRIP1, SNCA, ATP1A2, EIF4A2, CS, LRRC57, VPS8, KCNAB1, ASB7, EIF2S1, ATP6V1D, YWHAB, GDI1, OPCML, PTPRD, PFKP, VDAC3, HSPB1, ATP1B1, NDUFA10, ANKFY1, PPFIA2, ARHGEF2, LRP1, HSPB8, MINK1, SLC25A11, TLN1, SRPRB, ANXA7, MTHFD1, MAPRE3, AK1, SV2A, PLCB1, ACSBG1, CDKL5, GAPDH, RAPGEF2, GNA11, MRAS, PDK3, RRM1, PDP1, DNAJB6, CDH4, SSBP1, CLCN3, PSMD14, PPP1R9B, ENAH, ATP1A3, STRN, RAN, PCCA, FYN, RAB7A, RGS8, CFL1, PRPS1, UCHL1, VPS11, VDAC1, GABRA1, SPTBN1, RAB4B, CALM1, AIFM3, ATP6V1H, PARK7, VAMP1, HK1, ACACA, DNM3, CCT6A, NCALD, CSE1L, CKMT1B, STOM, DSTN, MAPK10, NDUFS1, MTX2, WASF3, PTPRZ1, PDCD6IP, IMMT, SKIC3, GNG3, CCNG2, CHL1, REEP5, RPL4, KIFAP3, RAB3C, IDH3G, WIPF2, CACNB4, HSPA1B, DCTN2, GLIPR2, ALDH7A1, ATP2B1, PPP1R7, ATP6V1F, DLG2, LGI1, GRM1, STX16, PRKG1, SPIRE1, TRIM32, CORO1A, ABCB1, AGAP3, PFN2, ERC1, NRCAM, AASDHPPT, EEF1D, CLU, FARSB, SLC25A12, BAG5, RAB18, CDKL2, CNTFR, CYTH2, SAMM50, YWHAG, NAPG, GRB2, OMG, DSP, AP2S1, USP5, MAGEF1, SNRPA1, ATP8A1, ROCK1, CYRIA, PSD3, YWHAQ, DNM1L, SLC4A4, SH3GL2, GNA14, DLD, IDH3B, EHD3, IMPA1, TOMM34, TRAP1, YWHAZ, NRAS, FAAH, ACTR1A, SPECC1, RABGAP1L, PGK1, DTNA, SACS, RTN4, CFL2, PIP5K1C, FMNL3, UBE2V2, SNTA1, COXFA4, CD47, DNAJC19, BAG3, PPM1E, DOCK3, LRRC40, AFG3L2, SV2B, PKP4, HSPA1A, RUNX3, CISD1, ABCF3, EXOC8, RYR2, RAP2A, CCT7, GSTO1, CTNND1, BCAN, VGF, CTNND2, PBXIP1, APOO, TMEM126A, PPIB, FIBP, ACTR3B, GNAI1, NCAN, TBK1, CYTH3, BAD, PPFIA1, HSPA1L, CRTAC1, ACTN2, COL5A3, SCRIB, NDUFA6, FMN2, SUCLA2, GPI, SYT17, LANCL1, BAG2, COX4I1, PLCD1, CHCHD3, SNAP91, GAPVD1, SPHK2, WFS1, SERTAD4, ATP6V1G1, RASAL1, SBF2, VSNL1, GSK3B, RTN1, HECW2, CAPZA2, ENO2, CKAP5, GNAS, GLOD4, ADD3, UQCRC2, KIF3A, GRIN2B, MPP1, DYNLL1, RUFY3, NDUFS3, SYT1, GRM3, ATP1A1, RAB11A, PACS1, ATP6V1A, OLA1, NDUFA8, GRM5, EXOC4, PFKM, PDHX, LDHA, DNAJC6, GPR158, MAPK1, AGK, OPA1, DPM1, FAM81A, WDR7, ATAD1, ALDH1L1, AHNAK, STXBP6, DYNC1LI1, CSNK1E, MYCBP2, ALDH6A1, ARCN1, GRIA4, ATG16L1, ARF5, MAPRE1, RAB3GAP2, TAGLN3, MECR, NNT, PEBP1, FABP3, NRXN3, PSMD10, NDUFA5, MTCH2, GRIK2, KANK2, SNAP25, VPS16, VCAN, VCP, WASF1, SLMAP, SH3KBP1, NCAM2, SUCLG1, ADAM23, ARHGEF9, PIGK, NEBL, PRKDC, SGIP1, CALM2, TALDO1, UQCRFS1, ATP1B2, ACSL3, HNRNPK, ARFGEF2, RAB2A, MAOA, HSP90B1, GRIN2A, TRIM3, DPP10, PDE1A, NPTN, C1QBP, PDHB, STRN4, TOMM20, NHERF2, STXBP5, BCR, FBXO2, TNIK, PRNP, RAP1GDS1, CAMK2D, AP2B1, NME1, RASGRF2, LIN7A, PLEKHA1, ATP6V1G2, MPP2, SESTD1, ACTR3, CTTNBP2, KPNA1, TSG101, CLTC, PGRMC1, USP9X, CLIP1, APP, VPS39, PSMA4, LMO7, CAP2, SEC31A, MDH2, PRKACB, DNAJA2, GIT2, PGAM1, CANX, PYGM, EXOC6, GABRA4, DYNC1LI2, RASAL2, NDRG2, BLVRB, NDUFA2, KIF5B, PDIA6, CADPS, GRIA2, MARK1, FSCN1, PAFAH1B1, NEDD4, SEC23A, MAP1LC3A, RPN1, KLC1, TRIM37, ATP6V1B2, SLC25A4, NOS1, PLCG1, C1QC, MAP2, DIRAS2, RAF1, GSTM2, ACOT7, HARS2, NTRK2, TP53BP1, DYNLRB1, APPL2, UQCRC1, REPS2, CAPZB, DOCK7, KCTD8, NEFL, SLC27A4, ACBD5, PSMC1, SYP, TAGLN2, DMXL2, CYBRD1, TBCB, PEX11B, ACTG1, FH, EIF5A, ACLY, HSD17B4, SNX4, PLLP, SLC12A2, ANXA6, SNCAIP, DYNC1H1, DMWD, PLCD3, CHMP4B, ENO3, SORBS1, DCTN3, SCFD1, VDAC2, HIGD1A, RAB6A, STX6, CRYM, ANK2, SLC25A5, IPO5, AIFM1, TUBB2A, CCT8, ATP6V0A1, AKAP5, PPP1R9A, COX7A2L, GJA1, PPP3CA, GRIA3, BLNK, CAND1, PPIA, ARPC5L, ANK3, SLC3A2, DCLK1, KCTD16, NUDCD2, ATP6V0D1, PDXK, EEF1A2, VPS35, GNPAT, ANKS1B, NDUFB4, PPP1R12A, CRKL, DST, CLASP2, RAB13, YES1, EPB41L3, NLGN2, AKT2, SH3GL1, IDH3A, NDUFA9, VPS52, PPP3CB, KTN1, VPS29, SYNE1, GOT1, HSPA5, KRAS, RAB1A, TUBA4A, LMTK3, WNK1, WASF2, DDOST, TUBA1B, PAK1, PRKCE, SNTB1, VCPIP1, TPI1, TPD52L1, GNG2, CD59, KPNB1, KIF5A, RAC1, MARK2, HSDL1, ATP2A2, TXNL1, SND1, IRS1

Column: pbio.3002607.s034.xlsx-Synaptome_MSBB_C1vsCO-Unnamed_1
Genes (795): COL5A3, ANK2, OPA1, NEGR1, ATP6V0A1, TFAM, GRM7, PLEC, STRAP, CTNNB1, GRIP1, HAPLN1, REPS2, ARPC2, CAP2, TMEM126A, CD47, DNM2, RAN, MYO5A, LRPPRC, BAG3, CCNG2, AKAP5, SUCLA2, CDK5, VCPIP1, GDAP1, SRPRB, PAK1, VPS8, RPL30, AHNAK, NDUFA12, PRKG2, DSTN, ARPC3, SLMAP, ATP1B2, TPD52L1, EIF2AK2, DTD1, NDUFS3, SORBS1, RTN4RL2, PDP1, RPS3A, ABCD3, GABRA1, HSPB1, NRXN3, COX4I1, CALM1, RAB18, VDAC3, DLAT, VPS26A, UQCRC2, DAD1, CACNA2D1, WWP1, UBE4A, FABP3, CAPZA1, KPNB1, NRAS, CCT6B, APP, CAD, SCN1A, NDUFA13, GNB1, PDE4B, MAPK1, PDK3, DNM1L, PSMD14, RPS6, AGPAT5, GSTM2, NAPG, NOMO1, CDKL2, RPS15A, CYLD, DOCK4, MTX2, KIF20B, ACTR3, RPS19, TJAP1, DTNA, RAPH1, GPD2, HSPA9, IPO7, ADAM22, AASDHPPT, NPEPPS, AZI2, USO1, USP15, NEO1, GRIK2, CKAP5, CHCHD3, GNAO1, ACTR3B, SCRIB, TCP1, TAGLN3, PEX11B, CLTC, ARHGAP23, DYNC1LI1, ANXA1, SCN2A, VDAC1, EXOC2, CACNA2D3, GLS, PDE4D, OGDHL, PEBP1, UBE2V2, MTCH2, LSAMP, CMPK1, DNAJA2, LCAT, RPL9, CTTN, RAB3D, FKBP1B, EIF4E, SNAP25, LDHA, DLG3, RAB8B, ACTN3, PDCD6IP, STOML2, HSPA4L, DDX1, FTH1, OLA1, MTDH, ATP2A1, AGAP3, LGALS8, ERLIN1, GPSM1, TBC1D17, RIMS1, ARVCF, RPL27, CAMK2D, ARC, GPRASP2, UQCRH, RPL35, TRIM2, CMC1, ATP6V1A, GPR158, CYB5R1, ATP6V1G2, OXCT1, CYRIA, NDUFB8, PRKCB, VPS16, ARHGAP1, CDKL5, PCBP2, TWF1, LIN7C, TP53BP1, NDUFA10, SUCLG1, RABEP1, KALRN, STXBP6, TMOD2, RPS6KA3, KGD4, VAMP3, DCTN2, GNB5, GSTO1, MDH1, EXOC1, TRIM37, VPS45, CAND1, GPHN, RTN1, PURB, TALDO1, CHCHD6, GK, CPT2, EEF1B2, NDUFA7, COX5B, UQCRB, GNAQ, STX6, HOOK3, PHB1, STXBP5, PHLDB1, SRI, WDR48, RGS7, KIF21A, BIN1, VAPA, CSNK1E, AK5, RPS27A, CCT4, YWHAB, AUH, PPP1R9A, NDUFV1, AK3, RPL3, RPL6, BAD, PGRMC1, CASK, GDI2, WASL, MYO1F, RPH3A, ACTR1B, DIRAS2, DBT, NNT, VPS41, STXBP3, SNCA, RAB5A, GPM6A, USP14, PIP5K1C, AP1S1, UBC, RASGRF2, ENO1, DYNC1I2, REEP5, GPR85, RAB1A, SH3BGRL2, ITSN2, EIF4A2, MTX1, CLASP2, RIMS2, WASF2, COX7A2L, MAP2K7, SACM1L, RPN2, RPS6KB1, PICALM, ATP2B1, EXOC4, YWHAH, TACC1, CYRIB, ACSL3, ABI1, LRRC59, SPHK2, LIME1, CYCS, COX5A, WASF1, MAP2K3, ANKS1B, COXFA4, KCNAB1, RPL31, RAB10, RPS4X, ACAT1, ATP8A1, OSCP1, RAB14, MAP2, ACSL4, NBEA, CRIPT, ACTR2, SNAP91, FH, COQ10B, AIFM1, EXOC5, ARID3B, ATL1, SCCPDH, KEL, POP4, ALCAM, RPL7A, PLCG1, PRPS1, VPS29, UBE2N, SNX5, EPN2, LANCL2, COG3, GLOD4, PPIA, RAB2A, CCT2, TAOK1, RPL10A, PRKACB, SLC25A46, PLEKHA1, PDHA1, NPTN, DDX6, FMNL1, SSR1, GNB4, TNPO1, EEF1A1, PSMD1, ADAM23, TSC1, CPEB3, GNPAT, TUBB2A, ABI2, OXR1, SNX2, PAFAH1B1, CCT5, CCT8, BRSK2, ICA1, CACYBP, CADPS, AGER, HIP1R, MTCH1, APOOL, RPL23, MYL6B, NRCAM, F2RL3, EXOC8, UBE2M, LIN7A, RAB3GAP2, CLCN3, CHL1, SNX4, RPSA, NCALD, PRKAR2B, ACSL6, BLVRB, COL1A1, DCLK1, RAB12, EEF1D, VSNL1, RPL36, CBR1, ATXN10, APPL1, STX4, UCHL1, RYR2, PPP1CB, NUDCD2, SOX7, GRM3, GRIA3, NDUFA8, PADI2, ALDOC, PPM1E, PGM2L1, OPCML, RPS3, RTN3, ARF5, IDH3B, EPS15L1, RPS13, XPO7, IMPA1, CLTA, CLMN, MTHFD1, NLGN1, NINJ2, UQCRC1, ACACA, NDUFA9, COPS3, MYH9, AKT2, HNRNPK, DNAJC6, PCMT1, CISD1, AP2S1, VCP, STK39, YWHAG, RAP2A, GNAI1, TOMM20, RAB6A, CFL2, IQGAP1, PPP2CA, NDUFA2, STAT1, TMED3, RPS27, KPNA1, SLC12A2, YWHAQ, SFXN1, HPCA, UQCRQ, GRID2, NPM1, FUS, MYO1C, PAPLN, CNKSR2, UQCRFS1, STK38L, KCTD16, TRIM32, CDC42, GRIA4, NDUFB6, COX6C, GUCY1A2, RAP1A, NAPB, SYNJ1, RPL7, RPS14, MARK1, RAB11B, RABGAP1L, STX7, C1QBP, SNX3, LIN7B, DMWD, PLEKHA6, TSC2, PPP1R12A, GNG2, INA, PSMC3, HOMER1, NME1, FAM107A, MYO18A, ALDH1A1, MCCC1, EXOC6, ATP6V1G1, DCTN4, TMEM65, EVL, HECW2, RAB4B, GRIN2A, EIF4B, MPP7, SH3GL3, NRXN1, NDUFC2, ATP1B1, TPI1, FAM171A1, ANKFY1, MYL6, PLXNA3, SNX6, GSTP1, IARS2, GABARAPL2, WDR7, PSD3, HIGD1A, NDUFA5, GAPDH, SNRPA1, RPS18, WNK1, TBK1, ZNF451, LDHB, SAR1A, ARPC1A, TMEM33, ATP6V1F, ATP6V1D, LAP3, ARHGEF9, SLC17A6, CSNK1D, IPO5, GRIN2B, CSE1L, MAP1B, PIGK, RPL10, STX12, AQP4, VTA1, AGL, ACP1, SLC27A1, NFASC, RPL24, AGK, PCDHB6, PDHB, SH3GL2, SH3PXD2A, ATAD1, RASAL2, ITFG1, ASB7, CCNY, PCCA, RAB3C, PRKRA, EXT2, G3BP2, GOT1, AKR1A1, GSK3B, MPO, RHOT1, ATP6V1C1, DLGAP1, NAP1L1, VPS11, RTN4, RHOT2, SMARCA1, RPS25, KIF2A, RAB11A, DNM3, PSMD10, NEFL, COX6B1, MARK2, TRAPPC3, ERC2, SYNCRIP, SEC23A, CYC1, RUFY3, EFR3A, GAP43, PRKAR1A, SH3GL1, ATRX, HIP1, SLC25A3, KCNMA1, RRM1, DMXL2, ACLY, SLC25A4, CNTN1, NDUFS2, HSD17B4, NF1, PPFIA2, RAB21, RPS5, AP3M2, CCT7, DDOST, RANBP9, SYT1, AMPH, ME3, PSMC1, RPL38, ETFB, DNAJC13, RPL5, HSPA8, RPS9, FLII, KANK2, TXNL1, S100A13, ATP6V1E1, GAPVD1, GAD1, SOD1, PDHX, WDR47, CUL5, CCT6A, CAMKV, GPRC5B, ARPC4, GLUD1, GRIA2, SKIC3, DOCK1, DYNC1I1, MLF1, STRN, PRDX5, PRMT5, SEC31A, TMEM132B, PRNP, PGAM1, ATG16L1, SRPK2, ATL2, SYBU, ACTR1A, SESTD1, DMD, GNAI3, FMNL3, RAPGEF4, AFG3L2, DHRS7B, USP5, DPP10, EXOC6B, PLA2G4A, ABLIM1, CNTNAP2, GNA12, SDCBP, PDE1A, NDUFS1, UBE3C, SGIP1, CANX, ENO2, TUBB1, FGF2, CC2D1A, PIN1, ETFDH, SACS, OMG, KIF3A, NDUFV3, GRM5, CDH10, VAV2, HSDL1, RPL19, SSBP1, NCKAP1, RHOG, LRRC7, SCFD1, RPS27L, PRDX1, ABCB8, VDAC2, AP2M1, RAP1GDS1, KRAS, RGS8, KCTD12, ARMC10, BIRC6, RPN1, DPM1, GABRA4, EIF2S1, KIFAP3, FARSB, PPP3CA, RPL4, DNAJC19, NIPSNAP1, EPB41L3, YWHAZ, MYCBP2, UGP2, SAE1, WDR89, TUBA1A, TLN2, SLC25A12, NDUFA6, RAB11FIP2, CRYZ, EEA1, SLK, PTPN23, CACNB4, SLC1A1, FIS1, LRRC40, PARK7, ANXA7, AAK1, PRKCE, ATP6V1H, VPS35, DGKB, ATP13A1, PPFIA1, RBX1, PPP3CB, PDE10A, ANXA6, SYP, RAB3GAP1, TUBA1B, RAP2C, SPTAN1, LANCL1, CAPZA2, ROCK2, ARFGEF2, RGS17, PIK3CA, MGST3, PRKDC, OGT, HSD17B12, JUP, CCT3, CALM2, CDK5RAP3, NKIRAS1, USP9X, TBCD, EPS15, SV2B, MAPK10, PSMA4, GOLGA7B, NCAM2, DYNLL1, PFN2, AP3S1, AP1G1, EPHA4, ATP6V1B2, NDUFB7, RPS7, SYN2, CLIP2, PDLIM7, RAB6B, RPLP0, RPL12, TPT1, ACYP2, SPECC1, PGK1, CRYM, RALA, PSMD2, AKAP9, MFF, PFKM, PLCB1, RPS8, SNAP47, ARF3, FAM81A, NSF, RPS11, DOCK3, CSNK2A1
